Paper: PMC7461550
Gene lists read by software from the paper's tables and supplementary files (Rummagene). Names were converted to human gene symbols, whatever the organism studied; row order is not kept.

Column: ijms-21-05879.nxml--Protein_Name
Caption: to be engaged in multiple interactions with various partners. In agreement with this statement, **Table 1**  Evaluating interactability of human annexins and S100 proteinsAnnexinsANXA1ANXA2ANXA3ANXA4ANXA5ANXA6ANXA7ANXA8ANXA9ANXA10ANXA11ANXA13S100 proteinsS100A1S100A2S100A3S100A4S100A5S100A6S100A7S100A7BS100A7AS100A8S100A9S100A10S100A11S100A12S100A13S100A14S100A16S100BS100ZS100GS100PS100A17S100A18
Genes (33): ANXA1 ANXA10 ANXA11 ANXA13 ANXA2 ANXA3 ANXA4 ANXA5 ANXA6 ANXA7 ANXA8 ANXA9 S100A1 S100A10 S100A11 S100A12 S100A13 S100A14 S100A16 S100A2 S100A3 S100A4 S100A5 S100A6 S100A7 S100A7A S100A8 S100A9 S100B S100G S100P S100Z TCHHL1
